Gene lists read by software from the paper's tables and supplementary files (Rummagene). Names were converted to human gene symbols, whatever the organism studied; row order is not kept.

Genes (5): VEGFB, EGFR, VEGFA, CD274, KDR
Column: 41419_2019_1861_MOESM1_ESM.docx-1-Gene
Caption: in the cancers to the normal adjacent tissue from the same individual (Supplementary Fig. **S1**)  Figure S1 - S9, Table S1-S3

Paper: PMC6702175
